Paper: PMC3704433
Gene lists read by software from the paper's tables and supplementary files (Rummagene). Names were converted to human gene symbols, whatever the organism studied; row order is not kept.

Column: 1471-2164-14-437.nxml--Unnamed_0
Caption: Segregation data for a total of **1**  The effect of DArT marker inclusion on the overall length of the linkage groupsC1C2C3C4C5C6C7Total
Genes (6): C4A, C7, C2, C6, C3, C5
